Paper: PMC12953642
Source: Rummagene, which extracts columns of genes from supplementary tables. Genes are given as human symbols even where the study used another organism, and not in the table's order.

Column: 41467_2026_68608_MOESM4_ESM.xlsx-Gene_lists-Decreased_Body_weight_MP_0001262_113_1335_genes
Genes (1318): AAAS ABCA1 ABCA2 ABCB11 ABCC10 ABCC4 ABCC9 ABL1 ABL2 ACACB ACAP3 ACE ACHE ACOT13 ACOX1 ACP2 ACSL3 ACSL4 ACTA1 ACTB ACTG1 ACTN4 ADA ADAM17 ADAM22 ADAMTS1 ADCY3 ADCYAP1 ADCYAP1R1 ADD1 ADGRF5 ADH1C ADH5 ADH7 ADIPOQ ADK ADRA2B ADRB2 AEBP1 AFG3L2 AFM AGER AGR2 AGRP AGT AGTR1 AHCYL1 AHI1 AHNAK AHR AIFM1 AIRE AKAP6 AKAP9 AKR1B1 AKT1 AKT2 ALDH5A1 ALOXE3 ALPL ANGPTL2 ANK1 ANK2 ANKH ANKRD11 ANKS1B ANO1 ANP32B ANXA1 ANXA2 AP1G1 AP3S2 APBA2 APC APLN APLNR APLP1 APOBEC2 APOE APP APRT AQP1 AQP11 AQP2 AQP5 AR ARAF ARCN1 ARHGAP1 ARID4A ARID5B ARIH2 ARL6IP5 ARPC2 ARPC3 ARRDC3 ARSB ASL ASNS ASPA ASPM ASXL1 ASXL2 ATE1 ATF2 ATF4 ATF5 ATG7 ATM ATN1 ATP1A3 ATP2A2 ATP2B2 ATP5F1A ATP6V0A4 ATP7A ATP7B ATP8A2 ATR ATRX ATXN1 ATXN1L ATXN2 ATXN7 AVPR2 B3GALT2 B4GALT1 BACE1 BAG3 BAMBI BARHL2 BARX2 BASP1 BAX BAZ1B BBS4 BCAT2 BCKDK BCL2 BCL6 BCR BCS1L BDNF BGN BHLHA15 BHLHE22 BHMT BMAL1 BMP2 BMP4 BMP5 BMP6 BMP7 BNIP3L BRAF BRCA1 BRCA2 BRPF1 BSCL2 BSG BSX BTD BTK BTRC BUB1B C1GALT1 C3 CACNA1A CACNA1D CACNA2D2 CACNB4 CACNG2 CADM1 CADPS2 CAMK4 CAPN3 CAPN7 CASQ1 CASR CAV1 CAVIN3 CBL CBS CBX5 CBX6 CBY1 CC2D1A CCDC88A CCKBR CCL13 CCNB2 CCND1 CCR10 CCR2 CD151 CD200 CD36 CD74 CDK2 CDK4 CDK5RAP2 CDK6 CDKAL1 CDKN1A CDKN1C CDKN2C CDO1 CDX2 CEBPA CELF1 CELSR1 CENPB CEP290 CERK CERS1 CERS3 CFL2 CFTR CGA CHD1 CHD2 CHD7 CHN1 CHRM2 CHRM3 CHRM4 CHRNA3 CHRNE CHST14 CHTF18 CIDEB CISD2 CIT CKS1B CLCF1 CLCN1 CLCN3 CLCN7 CLDN1 CLDN7 CLEC16A CLIC4 CLIP2 CLK1 CLPS CLSTN3 CLTRN CMKLR2 CNGB1 CNIH1 CNOT3 CNP CNR1 CNTN1 CNTNAP1 COL10A1 COL12A1 COL19A1 COL1A1 COL1A2 COL2A1 COL4A3 COL4A4 COL4A5 COL5A2 COL5A3 COL6A3 COL7A1 COMP COP1 COPS5 COQ9 COX6A1 CPAP CPT1C CRBN CREBBP CRH CRKL CSF1 CSF1R CSGALNACT1 CSNK1D CSRP3 CST6 CTNNA2 CTSC CTSD CTSF CTSK CTSV CTTN CUL4B CUL7 CUL9 CUX1 CXCL14 CYBB CYCS CYLD CYP20A1 CYP27B1 DAAM2 DAB1 DACT3 DAGLA DBI DBN1 DBNL DCXR DDR2 DDX52 DEDD DEGS1 DERL2 DGAT1 DGAT2 DHCR24 DIO2 DKK2 DLG2 DLG4 DLK1 DLL1 DMBX1 DMD DNAJA1 DNAJC19 DNAJC3 DNAJC5 DNAJC6 DNASE1L2 DOCK7 DOK1 DPP4 DRD1 DRD2 DSC1 DSE DSG3 DSG4 DST DUOX2 DUSP1 DUSP6 DYM DYRK1A E2F1 E2F3 E2F4 EBF2 EBP EDA EDARADD EDN2 EDNRB EEF1A2 EGFR EGLN1 EGR1 EGR2 EHD1 EIF2AK3 EIF3M EIF4EBP1 EIF4H EIF6 ELF3 ELK4 ELMOD1 ELOVL4 ENG ENPP1 ENTPD5 EPC1 EPCAM EPG5 EPS8L1 ERBB3 ERCC1 ERCC2 ERCC4 ERCC6 EREG ERVFRD-1 ESAM ESR1 ESRRA ESYT3 ETS1 ETV5 EVX2 EWSR1 EYA3 EYA4 EZR F3 FADS2 FAH FAM20C FANCA FANCD2 FBLN1 FBXO11 FBXW8 FCGR2B FEZ1 FFAR2 FFAR3 FGF10 FGF14 FGF23 FGF8 FGFR2 FGFR3 FGFR4 FHL1 FIG4 FIGN FKBP4 FKBP8 FKRP FLNB FLT3 FOS FOXA1 FOXB1 FOXJ1 FOXL2 FOXN1 FOXP2 FOXP3 FSHR FTO FUOM FUS FZD4 FZD9 G0S2 G6PC3 GABBR1 GABBR2 GABRA1 GAD2 GAL GALC GAMT GAN GAP43 GATA2 GATM GBA1 GBP3 GCK GDF15 GDF5 GDF6 GFAP GFI1 GFRA2 GGA1 GGA3 GHR GHRH GHRHR GHSR GIGYF2 GIMAP1-GIMAP5 GIPC1 GIT1 GJA1 GJB1 GLB1 GLG1 GLP1R GLRA1 GNA11 GNAI2 GNAO1 GNAS GNAZ GNB5 GNE GNG3 GNPAT GNPTAB GNRH1 GOLM1 GPAM GPD2 GPER1 GPI GPR132 GPR22 GPR50 GPR85 GPSM1 GPX1 GRB10 GRB14 GRIA2 GRIA3 GRIA4 GRID1 GRIK1 GRIK2 GRIN1 GRIN2D GRIN3B GRM1 GRM5 GSTZ1 GSX1 GTF2IRD1 GUCY1B1 H6PD HADH HADHB HAMP HAP1 HAX1 HCN2 HCN4 HDAC2 HDAC4 HELLS HELT HERC3 HEXA HEXB HIF1AN HINT1 HIP1 HIPK2 HK2 HMGA1 HMGA2 HMGB1 HMOX1 HMX1 HMX3 HNF1A HNRNPD HOXA9 HOXC13 HOXD13 HP1BP3 HPRT1 HR HRC HRH1 HS6ST1 HSD17B4 HSF1 HSPG2 HTR2B HTR2C HTR3A HTR6 HTRA2 HTT HYDIN IBSP ID2 ID4 IDS IFRD1 IGF1 IGF1R IGF2 IGF2BP1 IGFALS IGFBP4 IGHMBP2 IKBKE IKBKG IKZF2 IL10 IL15 IL1R1 IL1RN IL2 IL22 IL2RA IL2RB IL4R IL6 IL6ST IMMP2L ING1 INHA INHBA INPP4A INPP5D INPPL1 INS INSIG1 INSR INVS IRS1 IRS2 IRS4 ITGA11 ITGB1 ITGB1BP1 ITPA ITPRID2 ITSN1 JAK1 JUN JUND KALRN KAT2A KAT6A KAT6B KCNA2 KCNA3 KCNJ10 KCNJ11 KCNJ12 KCNJ16 KCNJ6 KCNK5 KCNMA1 KCNQ1 KDM4D KEAP1 KHDRBS1 KIF14 KIF26A KISS1 KISS1R KIT KITLG KL KLB KLF3 KLF7 KMT2A KMT2E KMT5B KRT1 KRT10 KRT16 KRT6B KRT8 KY L1CAM LAMA2 LAMA3 LAMA4 LAMB2 LAMP2 LARGE1 LASP1 LATS1 LDB3 LEPR LGI1 LGI4 LGMN LGR4 LHCGR LHX3 LHX8 LIF LIFR LIG1 LIG4 LIN28A LIN7C LIPA LIPE LIPI LMF1 LMNA LMNB1 LMO7 LPIN1 LRIG1 LRIG2 LRP5 LRP6 LRRC7 LRTOMT LSAMP LTB LTBP1 LTBP3 LTN1 LUM MACROD2 MAD2L2 MAFG MAGEL2 MAGOH MAML1 MAN2B1 MAP1B MAP2 MAP2K2 MAPK8 MAPKAPK2 MAPKBP1 MAPT MARK2 MARK3 MASP1 MATN3 MBD5 MC4R MCHR1 MCOLN1 MCPH1 MCU MDM2 ME1 MECOM MECP2 MED30 MEFV MEST MFSD2A MGP MIB2 MIER1 MIGA2 MKKS MMP14 MMP7 MMUT MPV17 MPZL3 MRO MSI2 MSTN MT-CO1 MTERF2 MTF2 MTHFR MTM1 MTMR2 MTOR MTRR MUSK MYC MYH1 MYH11 MYH4 MYL11 MYO5A MYO6 MYO7A MYOZ1 MYSM1 NACA NAGLU NAGS NAV2 NBEA NBN NCAM1 NCOA2 NCOA3 NCOR1 NCOR2 NDFIP1 NDUFS4 NDUFS6 NEB NEDD4 NEGR1 NEU1 NEURL2 NEUROD2 NEUROD4 NEUROG3 NFE2L2 NFIL3 NFIX NFKB2 NFKBIA NGF NHERF4 NIPBL NKX2-3 NLRC3 NLRP3 NLRX1 NME1 NMUR2 NOD2 NODAL NOS1 NOS3 NOTCH3 NOX3 NPAS3 NPC1 NPC2 NPPC NPR2 NPR3 NPTN NPY NPY2R NPY4R NQO1 NR1D1 NR1H4 NR2C2 NR2E1 NR3C2 NR5A1 NRAS NRCAM NRG1 NRG2 NRN1 NRXN2 NSDHL NSUN2 NTF3 NTRK2 NTS NXN OCA2 OPA3 ORAI1 OSTM1 OTC OTP OTUD7B OTX1 OVOL1 OXR1 P2RX7 PA2G4 PANK2 PAPPA PAPPA2 PARK7 PARL PARP1 PARVB PATZ1 PAX5 PAX7 PCDH18 PCMT1 PCNA PCSK1 PCSK1N PDE10A PDE4D PDE6B PDLIM7 PDPK1 PDSS2 PDX1 PDYN PEA15 PEDS1 PEG3 PER1 PER2 PEX1 PEX11B PEX13 PEX5 PEX7 PFDN1 PFN1 PGLYRP1 PGLYRP2 PGLYRP3 PGLYRP4 PHEX PHF2 PHOSPHO1 PHOX2A PHYH PI4K2A PICALM PIK3C2A PIK3CA PIK3CG PIKFYVE PIN1 PINK1 PIP4K2B PITPNA PITX3 PKD1 PKNOX1 PKP3 PLA2G1B PLA2G4A PLA2G6 PLAGL2 PLAU PLCB1 PLEC PLG PLIN2 PLP1 PLPPR4 PLVAP PMCH PNPLA8 PNRC2 POLG POLR2A POPDC2 POR POSTN POU2AF1 POU4F3 PPARG PPARGC1A PPARGC1B PPIB PPP1R13B PPP1R13L PPP1R3B PPP1R9B PPP3CA PPP3CB PPP5C PRCP PRDM4 PRDX3 PREP PREX1 PREX2 PRF1 PRKAB1 PRKACA PRKAR2B PRKCD PRKCH PRKDC PRKG2 PRKN PRKRA PRLR PRMT3 PROKR2 PRSS8 PRX PSAP PSEN1 PTF1A PTGES3 PTGS2 PTHLH PTP4A2 PTP4A3 PTPN1 PTPN11 PTPN14 PTPN6 PTPRD PTPRS PTRH2 PTTG1 PUM1 PURA RAB27A RAB6B RAB8A RAD18 RAD50 RAF1 RAG2 RAI1 RAMP3 RANBP1 RAPGEF3 RARB RARG RASD2 RASGRF1 RASSF2 RB1 RBL1 RBM4 RC3H1 RC3H2 RCAN1 RCAN2 RECQL4 RELB RELN REN RERE RET RETREG3 REV1 RGN RGS10 RGS4 RGS5 RGS7 RHBDF1 RHCG RHOBTB3 RIGI RIPK1 RLN1 RLN3 RMI1 RND3 RNF213 RNF8 ROCK2 RORC RPL24 RPL27A RPL29 RPL38 RPS6KA3 RPS6KB1 RRM2B RSPH1 RUNX1 RUNX1T1 RUNX2 RUNX3 RYK RYR1 RYR2 SACK1G SAFB SAMD4A SBNO2 SCGB1A1 SCN1A SCN2A SCN4A SCN8A SCNN1B SCNN1G SCYL1 SELE SELENOP SELP SEMA3A SERINC1 SERP1 SERPINE1 SERPINI2 SERTAD2 SETD5 SFRP1 SFRP2 SFTPC SFTPD SGCG SGMS1 SGPL1 SH2B1 SH3GL2 SH3PXD2B SHANK2 SHANK3 SHARPIN SHH SHOX2 SIAH1 SIDT2 SIK3 SIRPA SIRT1 SIRT6 SIRT7 SIX1 SKIL SKP2 SLC10A2 SLC11A2 SLC12A1 SLC12A2 SLC12A6 SLC12A7 SLC13A1 SLC13A5 SLC14A1 SLC14A2 SLC17A5 SLC17A7 SLC18A2 SLC19A1 SLC19A3 SLC20A2 SLC24A4 SLC25A12 SLC25A21 SLC25A4 SLC26A3 SLC26A5 SLC27A4 SLC27A5 SLC29A1 SLC2A2 SLC2A8 SLC2A9 SLC30A4 SLC30A5 SLC30A7 SLC34A1 SLC35C1 SLC37A4 SLC38A10 SLC39A14 SLC3A1 SLC40A1 SLC4A1 SLC4A10 SLC4A4 SLC5A1 SLC5A2 SLC6A1 SLC6A19 SLC6A2 SLC6A3 SLC6A5 SLC6A6 SLC6A8 SLC6A9 SLC7A1 SLC7A10 SLC7A7 SLC9A1 SLIT3 SLITRK1 SLITRK6 SLX4 SMAD7 SMARCAD1 SMARCAL1 SMC3 SMOC1 SMPD1 SMS SNAP25 SNRPN SNX27 SNX5 SOCS1 SOCS3 SOCS6 SOCS7 SOD2 SOS1 SOX3 SOX8 SP4 SP6 SPG7 SPINK1 SPPL3 SPR SPRED1 SPRED2 SPRN SPRY4 SPTBN4 SRC SRSF4 SSTR5 ST14 STAR STARD13 STARD4 STAT3 STAT5B STK36 STK40 STRA6 STRBP STUB1 STX11 STX1A SULF2 SURF1 SYNE1 SYPL2 SYT2 SYTL1 SYTL4 TARBP2 TAX1BP1 TBC1D1 TBXT TCF4 TCF7L2 TCIRG1 TENM4 TERT TET2 TFR2 TG TGFB1 TGFB2 TGFBI TGM1 TH THBS4 THOC1 THRA THRB TIMP1 TIMP3 TIPE2 TKT TLR2 TLR4 TMEFF2 TMEM119 TMEM68 TNF TNFRSF11A TNFSF11 TNIK TNIP1 TNKS2 TNNT3 TNS3 TP53 TP53BP1 TP73 TPH2 TPMT TPO TPP2 TPST1 TRAF2 TRAF3 TRAF4 TRAF6 TRAFD1 TRAM2 TRAT1 TRIB1 TRIB2 TRPC3 TRPV2 TRPV5 TSHR TSLP TSN TTC7A TTC8 TTLL1 TTLL4 TTN TUBA1A TUSC2 TUT4 TWIST2 TWSG1 TYRP1 UBE2A UBE3A UBE3B UBR1 UBR3 UCHL1 UCHL3 UCP1 UGT8 UMOD UNC5C UNC79 USH1C USP1 USP14 USP24 UTF1 VCP VDR VEGFA VGF VIPR1 VIPR2 VLDLR VPS54 VTI1B WASF1 WDR37 WFS1 WHRN WNT2 WNT3 WWOX WWTR1 XDH XIRP1 XIRP2 XPA XPNPEP1 XRCC6 ZBTB20 ZC3HC1 ZCCHC14 ZDHHC13 ZDHHC17 ZFAND5 ZFHX3 ZFP36 ZFX ZIC1 ZIC4 ZIC5 ZMPSTE24 ZNF148 ZNF423
